Paper: PMC4275397
Source: Rummagene, which extracts columns of genes from supplementary tables. Genes are given as human symbols even where the study used another organism, and not in the table's order.

Column: v1.xml-Table_1-Near_Gene
Genes (27): BSX, CA10, CABLES1, CCDC85A, CRTC1, ETV5, FAIM2, FTO, GAB2, GNPDA2, H1-3, HMGA2, INHBA, JADE2, LIN28B, MRTFB, NEGR1, NOG, RXRG, SEC16B, TBX2, TFAP2B, TMEM18, TMEM38B, VGLL3, ZBTB38, ZNF483
